Paper: PMC4034742
Source: Rummagene, which extracts columns of genes from supplementary tables. Genes are given as human symbols even where the study used another organism, and not in the table's order.

Column: v1.xml-Table_1-PDE_Isoform
Genes (5): PDE2A, PDE4A, PDE5A, PDE8A, PDE8B
